Paper: PMC13330288
Source: Rummagene, which extracts columns of genes from supplementary tables. Genes are given as human symbols even where the study used another organism, and not in the table's order.

Column: 12967_2026_8227_MOESM17_ESM.xlsx-Table_S6-Unnamed_0
Genes (1850): N4BP2L2, MSI2, MGST2, AKIRIN1, NAP1L4, DUSP10, FUT3, DUSP1, SCO2, MICOS13, TNFRSF18, TSC22D4, CAMLG, ATXN7, S100A16, PLA2G2A, PAIP2, S100A4, ETF1, CD79A, PTTG1IP, PHGR1, MAP3K11, TMBIM6, VDAC2, EIF3D, SDHAF2, DCP1A, WAC, CAPG, TPM1, PGP, FAU, CD2, IER3, TXN, ZNF394, IFNGR1, ATP5ME, TMEM70, HIF1A, EFNA1, MEAF6, LTB, PPP1CB, KRT8, SUCLG1, SDCBP, TRMT112, DUSP11, RPL29, PPP1R15A, BBX, YPEL5, MAPKAPK2, WAS, CRBN, ATXN1, COTL1, IDS, SLC3A2, SRPK2, RASSF5, ZNF207, ADGRE5, ORAI2, DDX3X, CCR7, PGK1, DNAJC3, KGD4, ZFAND5, RAB25, EPN1, ATP5F1B, MPST, ADPGK, ZNF331, TAOK3, CMTM7, IFT172, TNFRSF1B, RAC2, MAL2, HNRNPH3, RB1CC1, MAF, TANK, CCND2, LY9, RBL2, CYP3A5, UTRN, MCRIP2, HEBP2, MCRIP1, CHURC1, PER1, RTL8A, SPCS1, TMED4, ZBTB35, SERINC3, NFE2L2, CD52, NECTIN2, AURKAIP1, SLC67A1, BNIP2, LDHA, EIF3M, ETS1, ARID4A, PPHLN1, SERPINB9, PIK3IP1, MRPS26, HDHD3, TRIM44, SMC3, ERP29, ADIRF, TAX1BP3, BAD, UBB, DERL2, CTSH, TUBA1C, TCEA3, SLC25A37, HSP90AB1, TRAPPC1, CACYBP, CD6, GNA15, EPCAM, MORF4L1, CAMK2N1, TIMM13, FYB1, IFI16, S100A13, CD27, NBL1, CFLAR, ASL, SASH3, STOML2, PBXIP1, NDUFB10, CLTA, LSM7, BIN2, CYTH1, CLEC2D, IGFBP2, CCL15, MACF1, VSIR, SEC61B, CTSC, RNF139, SERINC1, RPL11, TAP1, PTPRF, AK1, CLCA1, ATP6V0E1, CDC26, CHCHD2, PLIN3, RNASEH2B, UBE2D3, DTYMK, CTNNA1, RPL18, ORAI1, TTC14, PLK3, AQP8, ZNF791, PITPNC1, MLPH, MCUB, TSPAN8, PFKL, LAPTM4A, PAK2, RNF168, BIN1, MED4, STAT1, PLAAT4, HSPA1A, PHYH, RPL4, PTS, LMO7, PITHD1, MRPL14, ENSA, EPC1, CDH17, EID1, TIMCC, GOLGA7, NDUFC1, PSIP1, MAPK1IP1L, HNRNPC, PCLAF, GPCPD1, CDX1, PRSS3, CHMP1B, STT3B, TIPARP, CYBA, GLUD1, CD3G, HES6, EIF5, SH2D2A, RAB13, AIP, APOBEC3G, DNAJB11, CDC42, SERTAD1, ATP6V1F, RPS9, GIMAP4, LGALS9, CYRIB, C19orf33, CA12, CMBL, DNAJB6, RPL23A, ZNHIT3, SC5D, DDIT3, STAT4, PDLIM1, TMEM14B, CD74, RHOF, LAG3, PPIG, FABP2, LAIR2, RPS23, DDX5, RPS29, LAMTOR1, ARPC3, HNRNPH2, LGALS1, COX7A2, ACP5, NDUFS5, ACTB, RPL8, TSPO, PSMC2, MRPL17, APOBEC3C, RASAL3, GPBP1, FOS, ZBTB7A, GALM, CCDC59, MRPL57, BLOC1S2, RELB, PLP2, RPS2, GRAMD1A, ETHE1, RAP1B, ANXA5, HNRNPA0, PRDX5, CELF1, SLC75A1, DR1, ABCC3, PFDN6, ALDH1A1, CSNK1A1, RBM4, ATG12, HDGF, BATF, MRPL23, H3-3B, PPP1R1B, PLAC8, RANBP1, AMN, PKP3, TRAM1, HSD11B2, OAS1, LGALS3, YWHAE, LEPROTL1, B4GALT1, GOLGA4, POLR2L, CAP1, KRT18, PIM3, QTRT1, ATP6V0B, PERP, IQGAP1, SPCS2, GABARAPL2, ROCK1, FAM107B, N4BP2L1, MRPS15, MTERF4, NME1, NABP1, CD2AP, SDC4, RPL10, CNOT6L, RPL18A, BIRC3, MAP2K2, AP1S1, RBM3, PIM1, EIF2S2, TFF3, NAPRT, SH3BGRL, ERN2, FUBP1, HNRNPK, IL2RB, NFKB1, AQP3, CCND1, VIM, JUNB, B3GAT3, SRPRA, DCK, GADD45GIP1, PDCL3, LAT, HOPX, FLNB, OSTF1, ANAPC16, GPR65, KMT2E, ABI3, NDUFA13, MACROH2A1, DHRS7, PHPT1, SNX17, RPS7, ACTG1, RNF166, ALG13, CHP2, METTL26, CBLB, MVP, PDXK, SELL, ACTN4, TKT, NDRG1, TRAF1, EIF4G2, VSIG2, NDUFA10, TRAPPC4, SRSF2, APOL6, NUCB2, COX5A, NECAP2, PARVG, HOXB2, TGFBI, SP140, ATF7IP, ITGA1, UQCRQ, CTSS, ITK, H1-0, EIF1B, TLN1, RNF149, BTF3, STARD10, NDUFA8, SRPK1, PABPC1, GAPDH, SF3A1, CD4, CTSB, TM2D3, TMX4, ATP6AP2, HLA-DRB1, MICOS10, DAD1, PRKAR2A, KLRB1, BLVRB, OGA, ZNF593, ST3GAL1, EHF, PDIA6, CA2, NHP2, ATP5MC1, GIPC1, PHLDA2, ATP5MK, MRPL13, STK4, KLF6, ITSN2, CD3E, BSG, IK, NDUFAB1, TOPORS, ICAM2, EIF1AX, ATP1B3, DUSP5, FCER1G, CLDN3, PCK1, CSDE1, SH3YL1, RFXANK, CDC42EP3, TMEM141, ESPN, CXCR6, GGNBP2, MOAP1, PAFAH1B1, SEPTIN6, ATP2B1, PDE4B, RPS27L, SMS, SARAF, HMGB1, CD8A, CCNDBP1, CYB5A, SMIM15, MYADM, SF3B2, TXNIP, MDM4, SMCHD1, ICOS, GNAI2, BCL7B, COX6C, GIMAP1, TPGS1, ERGIC3, FERMT3, GYG1, LSM1, ACTR3, DSTN, ATP5PF, DDT, BIRC5, RAB11A, ARIH1, NDUFB3, PRR15L, TNFAIP8, NARS1, ACOT7, DDX24, PLA2G10, TP53I3, MVB12A, AREG, SYS1, RPS6KA3, MAPK3, HBP1, SLU7, CDX2, TLK1, CHP1, ITGAE, DNAJB9, HCLS1, KLF4, PHB1, REG4, RPA2, M6PR, SMIM22, PPP1R12A, MYO6, WDR74, KRT19, HSPA4, MT-ND4, MZT2A, NAA10, SLC25A5, PNISR, CCPG1, RASGRP1, GZMM, CMTM3, IFRD1, CD320, UCP2, HNRNPR, ITM2B, ANXA4, VEGFA, ITLN1, FAM162A, GNLY, SULT1A1, FBXO7, TOX4, CAPZA1, UQCC3, RTN4, WDR82, ATP1B1, C11orf58, HIGD1A, GPR171, NXT1, CMC2, IFITM1, TMPRSS2, ARL6IP5, AOC1, PRDX6, POLD2, SMAGP, HSPBP1, MAP2K1, HLA-A, RPL5, BCAS2, AHSA1, RAB9A, MYH14, CD99, PPP2CA, DNAJB1, ARHGAP15, GSPT1, ARL2BP, NFKBIZ, TSC22D3, RAB18, SNRPB2, CKLF, ATP5IF1, S1PR4, ETFA, RCAN3, ORMDL1, DDX18, VMP1, AHI1, RO60, BLOC1S1, TRAF3IP3, HSPB1, APP, MYLIP, MS4A12, LPIN1, CRB3, OAZ1, MUC4, LTAP1, CBX6, LRATD1, UQCR11, ICAM3, CD47, ARHGEF1, REG1A, SLC26A3, GMNN, POLR3GL, MT-ND2, GPR160, LIMD2, PPP1R18, PPA2, WIPF1, DCTN6, ITGA4, C1orf56, HLA-DQB1, LCN2, RABGAP1L, AKAP13, TSPAN13, STK17A, SLC2A3, AP2M1, GABARAPL1, PRAP1, MT-ATP6, SH2D1A, CRELD2, ANKRD44, FAM3C, DEF6, RGS19, PDCD4, FXYD5, MGAT4A, PRPS1, RPL34, SLC44A4, ALKBH7, ARHGDIA, PPP1CA, SPINK4, UBL5, TFRC, CSK, STMN1, MGLL, NUTF2, TRAT1, CASP1, VOPP1, STX5, RPS15A, TPP1, LSM8, DSG2, MAPRE2, SNRPB, EPB41L2, COX6B1, ANXA1, MOB4, BAZ1A, MKKS, FBXW5, GGA2, MT-ND1, ITM2A, ITGB2, TMED10, SLA, CLDND1, REG1B, ZC3HAV1, MSN, SKAP1, SHFL, PSMB9, TRIB1, IFITM2, PLEC, ARF6, ROMO1, BTN3A2, ELF1, HLA-DPA1, RUVBL2, WTAP, RGS2, PPDPF, FAM177A1, CCNI, SLC39A4, CSTB, TDP2, PNPLA2, KLF2, ATP5PD, TXNDC12, RPL15, MARCKSL1, NUDT14, GABPB1, GTF2H5, ADAR, SIT1, DMBT1, TIGIT, IRF1, XRCC5, NCF4, RPS24, COX6A1, POLR2J3, LCP2, PPP2R5C, MIEN1, DYNC2I1, LIMS1, METTL23, MRPS18A, AP1S2, CCR6, EIF4H, PRRC2C, HOXB7, SLC25A1, RPLP2, ACOT13, RESF1, NTPCR, SERF2, PAFAH1B3, CEBPZ, HSP90AA1, CPNE1, RAB8B, HLA-DRB5, UBE2L6, JMJD6, MOB1A, LGALS4, ACAA1, LPXN, MRPL10, MYO1G, CBLC, EML4, LLGL2, CARD16, ERGIC2, NAP1L1, CIRBP, PPM1K, GRB2, APLP2, HNRNPLL, TINF2, ADSS2, SUB1, AGPAT2, ID2, COX8A, PKIB, RPS18, TSEN54, TTC39C, CYLD, GOLM1, SF3B1, RPS3A, REEP5, PTPN22, PTPN7, DYNC1I2, CD28, GFER, CITED2, GPR15LG, DNTTIP2, RICTOR, AKR1A1, TIMM8B, TBC1D4, COMMD7, RHBDD2, AMD1, RPS20, H2AJ, MGAT1, TFF1, LITAF, KHDRBS1, ISCU, BCLAF1, RPL12, ARPC1B, MCTS1, CCL3L3, AAK1, RANBP2, SERPINB6, PFN1, NCKAP1L, SRSF3, NGDN, CD37, SNW1, NDFIP1, LSM5, HECTD1, COX4I1, PIM2, CCDC85B, MPC2, ARPC1A, GALE, DONSON, MRPS34, PSTPIP1, PRMT9, S100A6, IL7R, EXOSC4, LDLRAD4, ANKRD37, ESD, MAP7D1, KLF3, SEPTIN9, MGST1, FCGBP, GNG2, MBNL1, TMEM54, HNF4A, MED10, CD79B, BCL2A1, EXOSC1, PDIA3, HMOX2, P2RX4, CALR, RPL35, CUTA, KDM6B, RBM47, SCAMP2, TMSB10, ZFP36L2, G3BP2, SSBP4, SET, HSBP1L1, NDUFB9, KTN1, LSM6, ZNF703, DPP7, BIK, HLA-DRA, PRDM1, PGRMC1, BST2, EIF4A2, PRKX, GNG5, LYPD8, ODF2L, PTP4A2, LIMA1, CHD1, MYH9, TCEA1, MT-ATP8, LEPROT, ACAA2, ATP5MC3, DBI, FNBP1, TMBIM4, SPCS3, FOXN3, SPTBN1, ANAPC11, OXNAD1, RPS3, CD58, TMEM248, FAM133B, IKZF3, PMAIP1, RNF43, S100A14, PRDX3, RPN2, ECHS1, UBXN1, SAR1A, SNX3, RPL7, WFDC2, MAP3K2, DAP, RBMX, DOCK8, ATF3, CDH1, CTBP2, RPLP0, ANKRD28, ATP5MF, NANS, COA4, CCT4, RPS27A, APH1A, PNRC1, JUND, CDC42SE2, DRAP1, MRPL41, RNF167, HMGA1, RPL37A, CCDC69, FXYD3, PRSS8, HLA-DMB, GPSM3, RGS10, CD2BP2, UCHL3, JMJD1C, MYL12A, HNRNPF, NUDT8, DDAH2, DGUOK, MRPL15, AVPI1, YTHDC1, RGCC, HSBP1, LAPTM5, RILPL2, VAMP2, CENPW, MRPL27, LSM14A, MRPS6, CD247, NDUFAF2, GPRC5A, DBNL, IL12RB1, ZEB2, HMGB3, CD48, GUCA2A, LSR, CES2, PLPP2, MALL, NDUFA3, ANXA6, ATP6V1G1, TENT5A, TOMM7, CHCHD5, GZMB, DCTPP1, MRFAP1, EIF1AY, FGFR1OP2, HMGCS2, ARHGDIB, NDUFA1, SS18L2, ZFP36, OSBPL8, RRBP1, ASS1, TMX1, PRDX2, TNIP2, PIGR, CSKMT, RAB11FIP1, ATP5F1C, HDLBP, VAMP5, S100A10, MRPS25, MYO1F, DSP, EIF6, TRPT1, SSR2, CD69, RPL7L1, TMIGD2, PNPLA8, MXD1, PSMD13, BZW1, PRR15, TMSB4X, SATB1, TSTD1, TUBA1A, CXCR4, UBE2D2, APMAP, SEPTIN1, CFDP1, CD53, SPN, ZBTB38, MIF, JOSD2, PAPOLA, CST3, GSTP1, SURF4, FAM3D, NIBAN1, BLOC1S4, STIP1, PPP1R16A, GYPC, GNL1, DYNLRB1, RAMP1, KRTCAP3, FOSB, SLC25A26, EMC3, METTL9, SUMO1, DENND2D, ARHGAP9, GLIPR2, CRIP1, ITGB4, LYAR, POLR2B, LGALS3BP, PRKCB, CLTB, EMP2, HLA-DMA, SOCS1, TMEM14C, CTNND1, UQCR10, FCGRT, MRPL12, RBM23, PRKAR1A, ATRAID, CHLSN, SLX9, ANXA2, TMEM9B, CD82, UBC, CALM1, IAH1, AP2S1, RGL4, CCDC66, FKBP1A, ALDOB, PRF1, EPS8L2, ZAP70, TUT4, PRDX1, SERPINA1, EPSTI1, CYSTM1, NFKB2, EIF5A, ARPC4, FLNA, CD96, CENPC, CSRNP1, PIP4K2A, GPR183, TRIM22, GSKIP, DEGS1, TMEM165, EIF4B, KDELR1, MT-ND5, CCDC34, TRIM31, SOX4, TYMP, MRPL28, EIF1, MAGOH, BAX, RPS25, CCL3, H2AZ2, CEACAM7, UQCC2, COMMD8, STING1, RALGAPA1, NDUFS6, JAK1, NAA50, MUC1, YPEL3, YWHAB, RAB27A, ERBB3, ENTPD1, TMC6, ARPP19, TRA2A, DNAJB14, POLR2I, ATP5MJ, CCND3, ATP5PO, JUP, CEACAM6, IDH1, NR1H2, RBPJ, MBD4, GGCT, RNF11, ABHD17A, MAT2B, SRP19, ARID5A, EVI2B, ALDH2, HLA-F, HSPH1, TPR, RNPS1, LCK, TRPM4, SMIM12, TNFAIP3, ISCA1, RHOA, HNRNPA1, OST4, COX7B, AFDN, FTH1, ARHGAP45, C12orf75, SH3BGRL3, LNPEP, HNRNPUL1, EIF4EBP1, CELF2, SRI, DNAJA1, HSPA5, MCL1, AGR2, CHST12, FHL2, RPS5, CRYL1, FKBP11, EPS8L3, PHLDA1, PPA1, HSP90B1, GCC2, UGDH, ECI1, EIF3H, SEC61G, GFPT1, SLBP, GDF15, LCP1, SUN2, DNAJC7, DOK2, THRAP3, SELENOH, SRP54, TUBA4A, ARL4C, GIMAP7, ENTPD6, ATM, ALKBH5, SAMSN1, CCL5, INSIG1, USH1C, MRPL21, PPIB, NCOA7, RSRP1, HES1, PHF14, DUSP2, CHORDC1, H2AC6, PKN2, AKR1B1, CC2D1A, VIL1, ZG16, SELENBP1, RPL19, RHOH, BTG3, FOSL2, EDN1, RPS19, PIK3R1, CCDC124, ITGB7, GUCA2B, HSPA8, ANXA7, STK17B, LDLR, MT-CO2, FMNL1, MT-CO1, TSPYL1, TMF1, ARRB2, SELPLG, HSPA1B, SERINC2, UBE2I, CHCHD10, NTHL1, CST7, ARLN, SLC25A39, FKBP2, CDC42SE1, NKG7, RPS15, SPINT2, MATK, CD151, NDUFV1, PRKACB, MANF, CCL4, MUC3A, PDE4A, UQCRC1, SELENOW, MTDH, GPS1, HAX1, LYST, FOXP1, TMEM123, TOMM40, H2BC15, RPL6, SELENOM, PPP1R2, WNK1, COQ10B, RNF115, RORA, POLR1D, HIKESHI, SEC62, SMAP2, VDAC1, CARHSP1, IRF2BP2, TMEM106C, NSMCE3, CHMP2A, BRK1, SRSF5, SCAND1, NPDC1, PHF1, FUT2, CYP20A1, S100P, NR4A2, NDUFA2, SLC7A5, DDR1, CDKN1B, MZT2B, GSN, RCN2, DDX6, ARL14, S100A11, PDE3B, TNRC6B, SBDS, ETFB, HOOK2, EBPL, PPIC, DDX17, SLA2, TSPAN3, PHF11, TMEM109, NAMPT, SELENOP, MRPS5, BAG1, MT1G, LY6E, LRRFIP1, RPL31, PLEKHJ1, ERP44, STAG2, WSB1, SLIRP, EMP3, TSPAN1, DCTN3, BDH1, TST, KNOP1, MAF1, IMPDH2, SNRPD2, SUDS3, MRPS35, GBP2, FYN, TNFRSF9, UBE2N, CD3D, ALDOA, FKBP5, SF1, SPOCK2, DST, WDR33, AKIRIN2, BOLA3, UBE2B, SRGN, TCIM, CYC1, ZFP36L1, SFN, RPL36AL, TPMT, PFKFB3, PCSK7, ISG20, TGFB1, ZNF267, RNASE1, NDUFB7, ARFIP2, CCNL1, SUSD3, TMBIM1, IL32, MECP2, MESD, EVL, SELENOT, IFITM3, PAG1, PRKCH, BACH1, CHST11, RBM39, CLDN4, CMAS, GPX4, NDUFA12, TMED2, ELP2, ITGB1, NDUFS3, LSM10, BRMS1, JAML, PDZK1IP1, MBP, CLEC2B, KLRD1, STMP1, SPINK1, CD81, SYNE2, PPT1, TPI1, SNRPN, BUB3, HRCT1, RNASEH2C, BTG1, HNRNPAB, HBEGF, CAPZB, CEBPD, AAMDC, LMAN2, CMC1, MT-CO3, SPATS2L, TIMP1, PIN4, COX5B, BCL11B, NDUFS4, RHOG, LBH, GRN, WBP11, PARP14, ABHD11, CHMP4B, AKR7A3, TUBB2A, GOLIM4, ZNF655, NOP53, CD83, MRPS12, NDUFS8, REL, ISOC2, COXFA4L3, TAPBP, RAC1, MT2A, SYAP1, SYNRG, SLTM, RSRC2, VPS37B, MUC13, CD8B, PPM1B, TBCC, TMEM243, GZMA, HERPUD1, ARHGAP30, LYSMD2, RNF187, PMF1, HLA-DPB1, MUC5B, CCNH, ALOX5AP, NICOL1, SNX9, DNAJC8, RNF19A, RSL24D1, SYTL1, PDE7A, PLCG2, EFHD2, RPL9, SNX2, PGAM1, DRAM2, ELOVL5, CCSER2, MED28, DGAT1, KPNB1, RNF138, SP110, HPGD, CA1, RBM7, NDUFA11, CKS1B, IFNAR2, USP36, TSPYL2, SEPTIN7, EMD, PLXNB2, NT5C, CASP4, PLIN2, STAT3, GTF2B, TMCO1, DUSP4, STOM, ZBTB1, RPL3, CMTM6, MED30, ACAP1, SERP1, MISP, C8orf33, EVI2A, TUBB4B, IDI1, IL10RA, SEC11A, EIF3L, SLFN5, NDUFAF4, ACADVL, PARP8, ASF1A, TMEM230, PNKD, TNFRSF14, MPLKIP, TAX1BP1, WBP2, CORO1A, TENT5C, BNIP3L, HLA-DQA1, POLR1F, EIF4A3, ANKRD12, PTPN6, GMDS, SLC38A1, SON, IL16, EIF3F, REG3A, FABP5, P2RY10, UQCRH, PYCARD, CDC42EP5, SDCBP2, NR4A3, TBC1D10C, FABP1, TERF2IP, JPT1, C9orf78, AHCY, RAP1A, RASSF7, AP1M2, SCNN1A, HERPUD2, NSD3, CNBP, TXNDC17, PTPN4, MLEC, TPD52, SLC12A2, PLEKHA2, NDUFV3, STX11, NDUFS7, RPS6, OSTC, SAMHD1, HLA-E, CXCL3, RPF1, CTSW, ITM2C, AGR3, GRAP2, RPLP1, IL27RA, RPSA, DDIT4, POLR2G, MT1E, CD24, CREM, TCEAL9, RABL6, FUS, ADI1, TSC22D1, POLE4, GZMK, GFUS, NCK1, CDHR5, CXCR3, TNFRSF25, PHF20, RPL23, SLC71A1, RPS4Y1, NDUFB4, NCF1, CISD3, NFKBIA, BTF3L4, MT-ND4L, NUCKS1, ARL1, PRDM2, RNPEP, CYTIP, RNASET2, OFD1, YTHDF2, SHISA5, ETS2, ASAH1, PFDN5, LSP1, SRP14, ST14, AKNA, CISD1, MAP2K3, PYURF, GATA3, RBMS1, MDK, SERPINB1, STRAP, GLIPR1, CDC42EP1, RAP2B, ZNHIT1, INPP5D, NOP58, THUMPD1, CRACR2B, RHOC, EMB, CARD8, MYCBP2, IL2RG, DEDD2, MLST8, HNRNPU, LST1, CCM2, AP3D1, PTPRC, ELOB, RPS27, PCBD1, RCSD1, RPS13, IFI27, CNOT7, MTIF3, DDX27, LIPH, CD9, SOCS3, TRIM28, SPINT1, YWHAZ, PTGER4, PTPN2, TYROBP, EDF1, CEACAM5, TMC5, FCMR, CD44, TXNL1, ST6GALNAC1, DNAJC15, H1-2, HNRNPH1, CNN2, IQGAP2, CTTN, TAGAP, CLDN7, CKB, TCF7, GBP1, PHF20L1, TNFSF13B, LAMB3, EHD1, USP15, KLK1, GZMH, IER2, SCAF11, GPX2, GTF3A, DHX36, HADH, CEBPG, PPP1R14D, PLAAT3, ATP5F1D, ARID5B, DERL1, TACC1, GMFG, PAXX, HCST, CNPY3, CLK1, COMMD2, CYFIP2, IKZF1, TMED3, SERBP1, TNFRSF4, SEC14L1, MRPL52, COA3, HNRNPDL, TMEM50A, ID1, RASD1, FABP6, KLF5, LENG9, HINT2, BICDL2, TRIR, DAZAP2, MT-CYB, BHLHE40, ELF3, RPL36, MYL6, SUMO2, COMTD1, STK10, IMP4, NET1, PHIP, MT1X, EEF1A1, PTPN1, EMC7, RBM8A, NR3C1, PRNP, PSME1, LPIN2, PDLIM2, PYHIN1, SP100, SKIL, GPA33, R3HDM4, SDHB, PSMG3, ACADS, NINJ1, RHOB, CREBRF, DSC2, SNRPE, ZG16B, COA6, RPL27, NOXO1, SRSF7, NOSIP, GBP5, PRPF38B, NUPR1, MAT2A, TMEM59, AMZ2, KRT20, SSR1, RGS1, UBE2J1, RNF125, SH3KBP1, PDCD5, NRBP1, HLA-B, RFK, HLA-C, TMC8, MOB3A, CEACAM1, NQO1, SNORC, TXNDC15, CA4, STAP2, OLFM4, RUNX3, FXR1, ZPR1, RND3, ARPC2, SPTSSA, MTHFD2, PSAP, PDE4D, RPL30, APBB1IP, LAD1, IRF2, PI3, PARK7, MTF2, TJP3, LAMTOR2, SMIM26, EZR, B2M, BEX3, CD7, ARID4B, SFPQ, SELENOK, SYTL3, EMC4, JTB, RBM38, A1BG, MAP3K8, SIRPG, DNM2, YIPF5
